Gene lists read by software from the paper's tables and supplementary files (Rummagene). Names were converted to human gene symbols, whatever the organism studied; row order is not kept.

Genes (15): NPRL2 RHEB PIK3R2 TSC1 TSC2 DEPDC5 PTEN STRADA FGFR3 PIK3CA AKT3 CCND2 NPRL3 MTOR AKT1
Column: v1.xml-Table_2-Gene

Paper: PMC6938687
